Paper: PMC4673134
Source: Rummagene, which extracts columns of genes from supplementary tables. Genes are given as human symbols even where the study used another organism, and not in the table's order.

Column: oncotarget-06-21892.nxml--Symbol
Caption: also transcriptionally elevated in human breast cancer cells in vivo. Tables 4, 5 and **6**  hTERT Protein Targets Transcriptionally Up-regulated in Breast Cancer: Focus on Protein Synthesis and ChaperonesChaperones for Protein Folding (8)FKBP4HSP90AB1PPIAHSPA4HSPD1HSPA8HSP90B1HSPA1BRibosomal Proteins (10)RPL7RPS2RPL15RPS3ARPS5RPL32RPS4XRPS15RPL11Translation initiation factors (2)EIF3FEIF4A2Elongation factors (4)EEF1B2EEF2EEF1GEEF1A1Enzymes for tRNA synthesis (5)EPRSKARS
Genes (25): EEF1A1, EEF1B2, EEF1G, EEF2, EIF3F, EIF4A2, EPRS1, FKBP4, HSP90AB1, HSP90B1, HSPA1B, HSPA4, HSPA8, HSPD1, KARS1, PPIA, RPL11, RPL15, RPL32, RPL7, RPS15, RPS2, RPS3A, RPS4X, RPS5
